Source: Rummagene, which extracts columns of genes from supplementary tables. Genes are given as human symbols even where the study used another organism, and not in the table's order.

Genes (59): PFDN2, TARDBP, ABCB6, FXR1, TMED9, DCTD, ECHDC1, DDX47, HMGB2, NUP133, CYC1, EIF3D, XPO1, SLC25A11, PSMB2, RCC1, DLD, CMSS1, PICALM, SF3A2, SMU1, AASDHPPT, MAD1L1, HSD17B4, EIF1, GTF2I, P4HA1, ARL6IP5, ALDH1L1, TECR, TSFM, MRPS9, CMTM6, DDX1, JUP, PCNT, SEC24B, NUP93, SLC25A12, DNAJA2, VPS35, CLPB, GRPEL1, NUTF2, MAPRE1, CTTN, LAS1L, CAMLG, ATP2B1, CNN3, GNG5, MGST3, HSD17B11, MRPL11, TRA2A, NOP14, PON2, SLC3A2, EIF1B
Column: mmc2.xlsx-Sheet1-Overlapped_Proteins_Between_Untresholded_Proteins_and_The_Material_Treated_Protein_Sets
Caption: Supplementary material

Paper: PMC7969865
